Gene lists read by software from the paper's tables and supplementary files (Rummagene). Names were converted to human gene symbols, whatever the organism studied; row order is not kept.

Genes (6): KIT, PDGFRA, FLT1, KDR, RET, FGFR1
Column: JAPTR-14-18.nxml--Protein; JAPTR-14-18.nxml--Receptor
Caption: target proteins is present in Figure 2, whereas their respective interaction type is in **Table 3**  Interaction types between raloxifene, simvastatin, and dexamethasone with the amino acids at the binding site of target proteinsHydrogenRETFGFR1KITPDGFRAVEGFR1VEGFR2

Paper: PMC10026319
